Gene lists read by software from the paper's tables and supplementary files (Rummagene). Names were converted to human gene symbols, whatever the organism studied; row order is not kept.

Genes (7): COL1A1 CTSB GNAS KRT19 KRT5 S100A6 TMSB10
Column: 40246_2019_Article_222.nxml--Gene_ED
Caption: provides genomes, proteomics, and all known and predicted human genes. Tables 4, 5, and **6**  Summary of the same com-abnormal genes discovered by eight methodsKRT19CTSBGNASKRT5S100A6COL1A1TMSB10

Paper: PMC6805321
